Paper: PMC11297286
Gene lists read by software from the paper's tables and supplementary files (Rummagene). Names were converted to human gene symbols, whatever the organism studied; row order is not kept.

Column: 12276_2024_1256_MOESM3_ESM.xlsx-Sheet1-Unnamed_21
Genes (130): SLTM, RBM33, ASCC3, SAMD4A, ZBTB44, ZZZ3, QTMAN, HLA-C, ZC3HC1, SLC8A1, ZMYM4, CCDC7, FNBP4, PLCE1, ANKRD17, NFIX, CLK1, DYM, TLCD4, TULP4, SLC26A7, ASAP2, HLA-DRB1, MED13, CDK8, EPS8, RSRC1, ERBIN, TNFRSF21, ATXN1, SETBP1, ZNF292, PRDM5, NBPF1, HABP4, CAMLG, SCAF11, AP3S2, EPB41L2, TUT4, SRBD1, SRCAP, CBL, EEA1, MLH3, GEMIN4, BRWD1, SLC12A2, ZFY, ZNF532, PITPNB, TBC1D19, EVI5, VRK2, ADD3, SEMA3C, GOLM2, MNAT1, PHF21A, KRIT1, MKLN1, TBC1D12, VCL, HIPK3, ZBTB20, SCAP, TMCC1, LYPLAL1, ZNF124, PRKD3, SPATA6, ST3GAL5, COPA, KDM4B, GNB1, NFATC1, ERC1, ANKAR, PPP6R3, EHBP1, METRNL, ATXN2, PHC3, AFF2, ABCA8, RNF180, FIP1L1, RASSF8, RARS1, TNPO3, YY1AP1, UBXN7, ELF2, KRABD5, PDCD11, SBDS, SENP6, NFATC3, PSMB1, CCDC14, RPRD1B, RBM4, PCNX2, SLC11A2, TFDP2, RPRD1A, INTS2, AFF1, FNDC3A, MCCC2, BACH2, UBE2D2, DCAF6, UBQLN1, UQCC1, SETD2, RHBDD1, MSH3, ACYP2, DNAJC3, CNOT2, MYO9A, CARD6, ST6GAL2, CEP70, RUFY2, VCAN, SAFB2, NF1, EYA1
